Paper: PMC11201766
Gene lists read by software from the paper's tables and supplementary files (Rummagene). Names were converted to human gene symbols, whatever the organism studied; row order is not kept.

Column: biomolecules-14-00709.nxml-Table_1-Gene
Genes (5): CALD1, TAGLN, MKI67, ACTA2, YWHAZ
